Paper: PMC5865117
Gene lists read by software from the paper's tables and supplementary files (Rummagene). Names were converted to human gene symbols, whatever the organism studied; row order is not kept.

Column: 41431_2017_22_MOESM6_ESM.xlsx-genelist-gene_subset569inhAR_20161209
Caption: Supplementary Table S8
Genes (566): AARS1 ABCD4 ABHD5 ACAD9 ACADS ACBD6 ACO2 ACOX1 ACSF3 ACY1 ADAR ADAT3 ADGRG1 ADK ADRA2B ADSL AFG2A AGA AGPAT2 AHCY AHI1 AIMP1 AK1 ALDH18A1 ALDH3A2 ALDH5A1 ALG1 ALG11 ALG12 ALG2 ALG3 ALG6 ALG9 AMPD2 AMT ANK3 ANKH ANO10 AP1S1 AP3B1 AP3B2 AP4B1 AP4E1 AP4M1 AP4S1 APC2 APTX ARFGEF2 ARL13B ARL6 ARV1 ASAH1 ASCC3 ASL ASNS ASPA ASPM ATAD3A ATP6V0A2 ATP8A2 ATR AUH B3GALNT2 B3GLCT B4GALNT1 B4GALT1 B4GALT7 BBS1 BBS10 BBS12 BBS2 BBS4 BBS5 BBS7 BBS9 BCKDHA BCKDHB BCS1L BLM BOD1 BRAT1 BSCL2 BUB1B C12orf57 CA2 CA5A CA8 CACNA1G CACNA2D2 CAPN10 CASP2 CBS CC2D1A CC2D2A CCBE1 CCDC88A CCDC88C CCNA2 CDK5RAP2 CDK6 CENPE CENPF CEP104 CEP120 CEP135 CEP152 CEP290 CEP41 CEP63 CEP83 CHKB CIT CKAP2L CLP1 CLPB CNKSR1 CNTNAP2 COA8 COG1 COG6 COG7 COG8 COL18A1 COLEC11 COQ2 COQ4 COQ8A COX10 COX15 CPAP CPLANE1 CRADD CRBN CRIPT CRPPA CSPP1 CTDP1 CWF19L1 CYB5R3 CYP2U1 D2HGDH DAG1 DARS1 DARS2 DBT DCAF17 DCHS1 DCPS DDC DDHD2 DDX59 DEAF1 DENND5A DHCR24 DHCR7 DHFR DHTKD1 DIAPH1 DLD DNAJC19 DNMT3B DOCK7 DPAGT1 DPH1 DPM1 DPYD DYM EARS2 ECHS1 EEF1B2 EIF2AK3 ELAC2 ELOVL4 ELP2 EMC1 ENTPD1 EPG5 ERCC1 ERCC2 ERCC3 ERCC4 ERCC5 ERCC6 ERCC8 ERLIN2 ESCO2 ETHE1 EXOSC2 EXOSC3 EXOSC8 FANCD2 FAR1 FARS2 FASN FAT4 FBXL4 FBXO31 FH FIBP FIG4 FKRP FKTN FMN2 FRAS1 FRMD4A FRRS1L FRY FTO FUCA1 GAD1 GALE GALT GAMT GAN GATM GBA2 GCH1 GCSH GEMIN4 GJC2 GLDC GLUL GMNN GMPPA GMPPB GNB5 GNPAT GNS GON4L GPHN GPT2 GRIK2 GRM1 GSS GTF2E2 GTF2H5 GUSB H3-4 H4C2 HACE1 HAX1 HEPACAM HERC1 HERC2 HESX1 HGSNAT HIKESHI HLCS HNMT HOXA1 HPD HTRA2 HYCC1 IARS1 IDUA IER3IP1 IFT172 IGF1 IMPA1 INPP4A INPP5E ISCA2 ITPA JAM3 KATNB1 KATNIP KCTD7 KDM5A KDM6B KIAA0586 KIF1A KIF7 KIFBP KMT2B KPTN L2HGDH LAMA1 LAMA2 LAMB1 LAMC3 LARGE1 LARP7 LIG4 LINS1 LRP2 LRPPRC LZTFL1 MAG MAN1B1 MAN2B1 MANBA MASP1 MAT1A MBOAT7 MCCC1 MCCC2 MCOLN1 MCPH1 MED13L MED17 MED23 MED25 MEGF8 METTL23 MFF MFSD2A MGAT2 MGME1 MICOS13 MICU1 MKKS MLYCD MMAA MMACHC MMADHC MMUT MOCS1 MOCS2 MPDU1 MPDZ MPLKIP MRPS22 MTO1 MTRFR MTRR MVK MYO5A NAGA NAGLU NALCN NANS NARS2 NAXE NBN NDE1 NDST1 NDUFA11 NDUFA12 NDUFAF5 NDUFS1 NDUFS2 NDUFS3 NDUFS4 NDUFS7 NDUFS8 NDUFV1 NECAP1 NECTIN1 NEU1 NPHP1 NRXN1 NSUN2 NT5C2 NTRK1 NUBPL OCLN ORC1 PANK2 PARP1 PC PCLO PCNT PDHX PDSS1 PDSS2 PECR PEPD PET100 PEX1 PEX10 PEX11B PEX12 PEX13 PEX26 PEX5 PEX6 PEX7 PGAP1 PGAP2 PGAP3 PGM3 PHGDH PIEZO2 PIGC PIGG PIGN PIGO PIGT PIGV PLA2G6 PLCB1 PLK4 PMM2 PMPCA PNKP PNP PNPT1 POC1A POLR3A POLR3B POMGNT1 POMGNT2 POMK POMT1 POMT2 PPP1R15B PRIMA1 PRKCG PRKRA PRMT7 PRMT9 PRODH PRRT2 PRSS12 PTRH2 PUS1 PUS3 PYCR1 PYCR2 RAB18 RAB27A RAB3GAP1 RAB3GAP2 RABL6 RALGDS RARB RARS2 RBBP8 RBM28 RCBTB1 RELN RFT1 RGS7 RMND1 RNASEH2A RNASEH2B RNASEH2C RNASET2 ROGDI RPGRIP1L RSPRY1 RTTN RUSC2 SAMD9 SAMHD1 SC5D SCAPER SCO2 SCYL1 SDCCAG8 SDHA SDHB SEPSECS SERAC1 SETD5 SFXN4 SGSH SIL1 SLC12A5 SLC12A6 SLC13A5 SLC17A5 SLC1A4 SLC25A1 SLC25A15 SLC25A16 SLC25A22 SLC31A1 SLC33A1 SLC35A3 SLC35C1 SLC39A6 SLC4A4 SLC6A17 SLC6A3 SLC6A9 SMG9 SMOC1 SMPD1 SNAP29 SNX14 SNX27 SOBP SPART SPG11 SRD5A3 ST3GAL3 ST3GAL5 STAMBP STIL STIM1 STRA6 STRADA STT3A SUOX SURF1 SZT2 TAF2 TANGO2 TAT TBC1D20 TBC1D24 TBC1D7 TBCD TBCE TBCK TCTN2 TCTN3 TECPR2 TECR TELO2 TH THOC6 THRB TIMM50 TKT TMCO1 TMEM135 TMEM165 TMEM231 TMEM237 TMEM67 TMTC3 TNIK TPI1 TRAPPC11 TRAPPC9 TREX1 TRIM32 TRMT1 TRMT10A TSEN15 TSEN2 TSEN54 TTC8 TTI2 TUBA8 TUBGCP4 TUBGCP6 TUSC3 UBA5 UBE3B UBR1 UBR7 UNC80 UPB1 VLDLR VMA22 VPS11 VPS13B VPS37A VPS53 VRK1 WASHC5 WDR45B WDR62 WDR73 WDR81 WNT1 WWOX XPA ZBTB40 ZC3H14 ZCCHC8 ZFYVE26 ZNF526

Column: 41431_2017_22_MOESM6_ESM.xlsx-LOF-GENE
Caption: Supplementary Table S8
Genes (31): AFG2A AP4M1 ARL13B CEP63 COQ2 CYB5R3 DHCR7 DPYD ECHS1 ELAC2 ERCC3 HLCS KCTD7 KIAA0586 LAMB1 MCCC2 MMACHC MPDU1 MTRR NDUFS3 NDUFV1 PDSS2 PIGN PYCR1 PYCR2 RAB27A SLC12A6 TANGO2 THOC6 TMEM67 UPB1

Column: 41431_2017_22_MOESM6_ESM.xlsx-splicing-GENE
Caption: Supplementary Table S8
Genes (7): ARFGEF2 BBS5 CEP135 DCHS1 NALCN TRAPPC11 WDR62

Column: 41431_2017_22_MOESM6_ESM.xlsx-misCADDover15-GENE
Caption: Supplementary Table S8
Genes (43): AARS1 ACAD9 ACOX1 ADSL AFG2A AGPAT2 APC2 ATP6V0A2 CACNA1G CBS COL18A1 CYB5R3 ERCC2 FKRP GAMT GMPPB L2HGDH LAMA2 LAMB1 MAN2B1 MCCC2 MOCS1 MPDU1 MTO1 NAGA NAGLU NBN NDUFV1 PEPD PEX10 PEX6 POLR3B POMT1 PRSS12 RABL6 SLC13A5 SLC6A17 TAT TH TMEM67 UPB1 WASHC5 WDR81

Column: 41431_2017_22_MOESM6_ESM.xlsx-clinsig4or5-GENE
Caption: Supplementary Table S8
Genes (29): ADSL AHI1 ASPA BBS1 BBS10 BBS12 CBS COQ8A DHCR7 DHTKD1 ELAC2 ERCC3 EXOSC8 HGSNAT MKKS MMACHC NAGA NTRK1 PIGV PMM2 POMT1 SERAC1 SLC13A5 TBC1D24 TMEM67 TRAPPC11 TSEN54 UBA5 UNC80

Column: 41431_2017_22_MOESM5_ESM.xlsx-genelist-gene_subset398inhADaXaOther_20161209
Caption: Supplementary Table S7
Genes (394): AARS1 ABCC9 ABCD1 ACSL4 ACTB ACTG1 ACVR1 ADAR ADNP ADRA2B AFF2 AFF4 AHDC1 AIFM1 AKT3 ALDH18A1 ALG13 ANKH ANKRD11 AP1S2 ARHGEF6 ARHGEF9 ARID1A ARID1B ARX ASAH1 ASXL1 ASXL2 ASXL3 ATAD3A ATP1A2 ATP1A3 ATP2A2 ATP6AP2 ATP6V1B2 ATP7A ATR ATRX AUTS2 BCAP31 BCL11A BCOR BRAF BRWD3 BSCL2 CACNA1A CACNA1C CACNA1G CAMTA1 CAPN10 CASK CBL CCDC22 CCDC78 CDH15 CDK13 CDKL5 CDON CERT1 CHAMP1 CHD2 CHD4 CHD7 CHD8 CLCN4 CLIC2 CNKSR2 CNOT3 CNTNAP2 COL4A1 COL4A2 CREBBP CSNK2A1 CTBP1 CTCF CTNNB1 CUL4B DCHS1 DCX DDX3X DEAF1 DEPDC5 DHTKD1 DIP2B DKC1 DLG3 DLG4 DMD DMPK DNM1 DNM1L DNMT3A DPP6 DYNC1H1 DYRK1A EED EEF1A2 EFTUD2 EHMT1 EIF2S3 EMX2 EP300 ERF EZH2 FASN FGD1 FGF12 FGFR1 FGFR2 FGFR3 FH FIG4 FLNA FMR1 FOXG1 FOXP1 FRMPD4 FTSJ1 GABBR2 GABRA1 GABRB3 GABRG2 GATAD2B GCH1 GDI1 GFAP GK GLI2 GLI3 GMNN GNAI1 GNAO1 GNAS GNB1 GPC3 GPHN GRIA3 GRIN1 GRIN2A GRIN2B GRIN2D HCCS HCFC1 HCN1 HDAC4 HDAC8 HECW2 HEPACAM HMGB3 HNRNPH2 HNRNPK HPD HPRT1 HRAS HSD17B10 HTRA2 HUWE1 IDS IFIH1 IKBKG IL1RAPL1 IQSEC2 ITPR1 KANSL1 KAT6A KAT6B KATNAL2 KCNA2 KCNB1 KCNC1 KCNH1 KCNJ11 KCNJ6 KCNK9 KCNQ2 KCNQ3 KCNT1 KDM1A KDM5C KDM6A KIDINS220 KIF11 KIF1A KIF2A KIF4A KIF5C KLHL15 KMT2A KMT2B KMT2D KMT5B KRABD4 KRAS L1CAM LAMP2 LAS1L LZTR1 MAB21L2 MAF MAGEL2 MAGT1 MAOA MAP2K1 MAP2K2 MAP3K7 MBD5 MBTPS2 MECP2 MED12 MED13L MEF2C MEIS2 MID1 MID2 MSL3 MT-ATP6 MT-CO1 MT-CO2 MT-CO3 MT-ND5 MTOR MTR MVK MYCN MYT1L NAA10 NALCN NDP NDUFA1 NEDD4L NEXMIF NF1 NFIX NHS NIPBL NKX2-1 NLGN3 NLGN4X NLRP3 NONO NR2F1 NRXN1 NSD1 NSDHL NTRK1 OCRL OFD1 OPHN1 OTX2 PACS1 PAFAH1B1 PAK3 PAX6 PCDH19 PDE4D PDHA1 PGK1 PHF6 PHF8 PIEZO2 PIGA PIGT PIK3CA PIK3R1 PIK3R2 PLP1 POGZ PORCN PPM1D PPOX PPP1CB PPP2R1A PPP2R5D PQBP1 PRKCG PRPS1 PRRT2 PTCH1 PTCHD1 PTDSS1 PTEN PTPN11 PUF60 PURA QRICH1 RAB39B RAB40AL RAD21 RAF1 RAI1 RARB RERE RIT1 RLIM RNF113A RNF125 RPL10 RPS6KA3 SALL1 SAMD9 SATB2 SCN1A SCN2A SCN8A SDHA SDHB SET SETBP1 SETD1A SETD2 SETD5 SHANK2 SHANK3 SHH SHOC2 SHROOM4 SIK1 SIN3A SIX3 SKI SLC16A2 SLC2A1 SLC35A2 SLC6A1 SLC6A8 SLC9A6 SMAD4 SMARCA2 SMARCA4 SMARCB1 SMARCE1 SMC1A SMC3 SMS SON SOS1 SOS2 SOX10 SOX2 SOX3 SOX5 SPRED1 SPTAN1 SRCAP STIM1 STXBP1 SYN1 SYNGAP1 SYP TAF1 TBL1XR1 TBR1 TCF12 TCF20 TCF4 TCF7L2 TGFBR1 TGFBR2 TGIF1 THOC2 THRB TIMM8A TLK2 TM4SF20 TREX1 TRIO TRIP12 TSC1 TSC2 TSPAN7 TUBA1A TUBB2A TUBB2B TUBB4A TUBG1 TUBGCP4 UBE2A UBE3A UPF3B USP27X USP9X WAC WDFY3 WDR45 ZBTB18 ZBTB20 ZC4H2 ZDHHC9 ZEB2 ZIC2 ZMYND11 ZNF711 ZNF81 ZSWIM6

Column: 41431_2017_22_MOESM5_ESM.xlsx-LOF-GENE
Caption: Supplementary Table S7
Genes (12): AHDC1 ANKRD11 CASK CHD8 KMT2A KMT2D MED13L SETD5 SIN3A WAC ZBTB18 ZMYND11

Column: 41431_2017_22_MOESM5_ESM.xlsx-misCADDover25-GENE
Caption: Supplementary Table S7
Genes (31): AFF2 ARID1B ATP6V1B2 ATP7A ATRX BRWD3 CACNA1C CAMTA1 CNKSR2 DMD DYNC1H1 GRIN2B HECW2 IFIH1 ITPR1 KATNAL2 KCNQ2 KIF2A KMT2A KMT2B KMT2D LZTR1 MAOA MED12 NIPBL NRXN1 NSD1 SALL1 SATB2 SHANK2 SLC6A1

Column: 41431_2017_22_MOESM5_ESM.xlsx-misCADD20to25-GENE
Caption: Supplementary Table S7
Genes (32): ACTB ADAR ASXL3 ATP6V1B2 ATR BCOR CACNA1G CERT1 CNTNAP2 DLG3 ERF FIG4 GNAS GPC3 HNRNPH2 KMT2A KMT2D KRAS NIPBL NLRP3 NSD1 PCDH19 PORCN PPP2R1A RAD21 RIT1 SETD1A SMARCA2 SON SPTAN1 TRIO TUBA1A

Column: 41431_2017_22_MOESM5_ESM.xlsx-misCADD15to20-GENE
Caption: Supplementary Table S7
Genes (9): ARID1A DYNC1H1 MAP3K7 MBD5 PHF8 PIEZO2 POGZ TCF4 TREX1

Column: 41431_2017_22_MOESM5_ESM.xlsx-clinsig4or5sameASpos-GENE
Caption: Supplementary Table S7
Genes (5): ACTB DMD IFIH1 KRAS RIT1

Column: 41431_2017_22_MOESM5_ESM.xlsx-Turneretal-GENE
Caption: Supplementary Table S7
Genes (5): ANKRD11 KCNQ2 KMT2A TCF4 WAC

Column: 41431_2017_22_MOESM7_ESM.xlsx-genelist-gene_subset295inhADaXaOther_20161209
Caption: Supplementary Table S9
Genes (294): A2ML1 ABCA13 ACACB ADAM33 ADCY5 AFG3L2 AGO1 AMMECR1 ANK2 ANO5 APPL2 ARHGAP15 ARHGAP32 ARIH1 ASCL1 ASH1L ASTN2 ATP10D ATP1B1 AVPR2 BAZ1A BCORL1 BMP4 BPIFB6 BPTF BRD3 BRPF1 BRSK2 BRWD1 BTF3 BTN1A1 C9orf72 CACNA1D CACNA1E CACNA2D3 CACNB2 CACNG2 CADPS2 CAMK2G CBX4 CCNL2 CDC42BPB CDK16 CDK5 CDK5R1 CEP131 CEP85 CHD3 CHD5 CHL1 CHRNA4 CHRNA7 CHST5 CIC CLTC CNOT4 CNTN4 CNTN5 CNTNAP4 CRIPTO CSDE1 CSTF2T CTNND1 CTNND2 CTTNBP2 CUL3 CUX2 CYFIP1 DCTN5 DIP2A DIP2C DLC1 DLG2 DLL1 DNAH3 DNAJC6 DNM3 DOCK8 DOP1A DRP2 DSCAM DST EBF3 ECM2 EFCAB5 EIF4G1 EPB41L1 EPHB2 EPHB6 ERMARD EXT2 FAM8A1 FAM91A1 FBXO10 FBXO11 FCRL6 FGF14 FLG FOXP2 FREM3 G6PD GABRB1 GABRB2 GALNT18 GFPT2 GIGYF1 GIGYF2 GIMAP8 GJA1 GLRA2 GNAI2 GNE GPM6A GPR139 GPR37 GPR52 GPS1 GRIA1 GUCY2D HHAT HIVEP2 HK1 HMCN2 HNRNPH1 HNRNPU HTT IL1R2 INTS13 JAG1 KANK1 KCNC3 KCND3 KCNV1 KDM5B KIAA0232 KIF26A KIRREL3 KMT2C KMT2E LAMA5 LMNB2 LMTK3 LRP1 LRP1B MAB21L1 MAP2 MAP4K4 MAPK10 MAST1 MDM2 MELK MFRP MIB1 MPHOSPH8 MROH5 MTF1 MTHFS MUC3A MYH13 MYO1A NACC1 NAPRT NCKAP1 NCKAP5 NCOR1 NEO1 NFIA NGFR NLGN2 NPRL3 NR1I3 NR3C2 NR4A2 NRG3 NTNG1 NUAK1 OBSCN OTC PAX5 PCDHA13 PCDHB4 PCOLCE PDCD1 PDE10A PDE4DIP PGA5 PHACTR1 PHF2 PHF21A PHIP PIK3C3 PLCD1 POLG POU3F2 PPP2R5B PPP2R5C PRKD1 PRKN PROX2 PRR12 PSMA7 PTH2R PTPRK PUM2 RAB2A RABGGTA RAD21L1 RAPGEF1 RBFOX1 RBMS3 RGMA RHOBTB2 RIMS1 RNF38 RO60 RYR3 SBF1 SCP2 SCUBE2 SEMA3E SEMA6B SETD1B SF1 SGSM3 SHANK1 SKA1 SLC12A2 SLC1A1 SLC1A2 SLC25A39 SLC25A4 SLC30A5 SMAD6 SMARCA1 SNAP25 SNTG1 SOX11 SOX4 SPAST SPATA13 SPOCK1 SRGAP3 SRPX2 SSR4 STAG1 SVEP1 SYNCRIP SYNE1 SYT1 SYT15 TAB2 TADA1 TAF1L TANC2 TAOK1 TBC1D23 TBP TBX6 TENM2 TGM3 THSD7A TM4SF19 TNKS TNPO2 TNPO3 TNRC6B TNS3 TRIM17 TRIM8 TRPS1 TRRAP TSHZ3 TTN U2AF2 UBE3C UBN2 UBTD2 USP15 USP7 VCP WFS1 WWP2 XIRP1 YWHAZ YY1 ZDHHC15 ZFHX4 ZMYM6 ZNF292 ZNF41 ZNF420 ZNF599 ZNF713 ZSWIM8

Column: 41431_2017_22_MOESM7_ESM.xlsx-genelist-gene_subset266inhAR_20161209
Caption: Supplementary Table S9
Genes (264): AACS AASS ABAT ABCC8 ACBD5 ACER3 ACOX2 ADAM22 AFG3L2 AGMO ALDH4A1 ALDOA ALG8 ANO5 AREL1 ARG1 ARL14EP ARSA ASCL1 ASS1 ATIC ATM ATN1 ATOH1 B4GAT1 B9D2 BBIP1 BLTP1 BOLA3 BTD BTN3A2 C22orf31 C2CD3 CACNA1D CAPN12 CCDC82 CDC45 CDH11 CDK5 CEP89 CFAP418 CHAF1B CLHC1 CLIP1 CLN3 CLN5 CLN6 CLN8 COA3 COA7 COG4 COG5 COQ5 COX14 COX20 COX6B1 COX8A CPE CPS1 CPT1A CRLF1 CRYL1 CSTB CTSA CTSD CYP27A1 DCTN2 DDOST DMBX1 DNA2 DNHD1 DOLK DPM3 DST DUOX1 EDC3 EPB41L4A EXT2 EZR FA2H FAM120AOS FAM177A1 FANCA FANCC FANCE FANCF FANCG FANCL FANCM FASTKD2 FERRY3 FLG FLVCR1 FLVCR2 FMOD FOLR1 FOXRED1 FREM2 GCDH GGN GJA1 GLB1 GM2A GNE GPAA1 GPI GPSM2 GUCY2D HEXA HEXB HMGCL HTR7 IBA57 IFT27 INO80 ITGA7 KALRN KCNA4 KCTD3 KLHL40 KNL1 LMAN2L LMNB2 LRRK1 LYRM7 MATN4 MCM3AP MDGA2 MECR MEGF9 METTL4 METTL5 MFRP MFSD8 MKS1 MLC1 MMAB MOGS MRPL10 MSS51 MTSS2 MYO18B MYOCD NDUFA10 NDUFA2 NDUFA9 NDUFAF1 NDUFAF2 NDUFAF3 NDUFB3 NDUFB9 NDUFS6 NDUFV2 NEB NEMF NFU1 NID1 NIN NUDT2 NUP107 NUP62 OAT OR2A12 PAH PCCA PCCB PCDHB4 PDE10A PDE6D PDP1 PDPR PEX14 PEX16 PEX19 PEX2 PEX3 PGM1 PIANP PIP5K1A PLCD1 PLK2 POLG POU1F1 PPT1 PRKAR2B PRKN PROCA1 PSAP PTPN23 PTPRT PTRHD1 PTS PUS7 QDPR QRFPR RGR RGS6 RXYLT1 SAR1B SCO1 SEC24D SEPTIN6 SLC19A3 SLC1A1 SLC25A19 SLC25A4 SLC35A1 SLC39A14 SLC7A10 SLC7A7 SNIP1 SPDL1 ST7 STT3B STX3 STYXL1 SUCLG1 SUMF1 SV2A SYDE2 SYNE1 SYT14 TACO1 TAF6 TBC1D8 TCN2 TCTN1 TDP1 TG TM2D3 TMEM138 TMEM222 TMEM87B TMEM92 TNR TP53TG5 TPO TPP1 TRIM37 TRMT10C TRPM6 TSEN34 TSHB TTC19 TTN TUBA3E TUBAL3 UBE2J2 UBE4A VAC14 VAX1 VWA3B WASHC4 WDPCP WDR93 WFDC1 WFS1 XIRP1 YME1L1 ZBTB16 ZMYM5 ZNF528 ZNF589 ZSCAN25

Column: 41431_2017_22_MOESM7_ESM.xlsx-genelist-gene_pLIover0p9ANDRVISunder20perc
Caption: Supplementary Table S9
Genes (1691): ABCA2 ABCD3 ABCE1 ABCF2 ABI2 ABL1 ABR ABTB3 ACACA ACAP2 ACIN1 ACLY ACSL4 ACTB ACTL6B ACTN1 ACTN4 ACTR1A ACVR1 ACVR1B ACVR2A ACVR2B ADAD1 ADAM10 ADAM17 ADAM23 ADAR ADCY1 ADCY2 ADCY5 ADCY9 ADD2 ADGRB1 ADGRB2 ADGRB3 ADGRL1 ADGRL2 ADGRL3 ADNP AFDN AFF2 AFF3 AFF4 AGAP1 AGAP2 AGO1 AGO2 AGO3 AGO4 AGPAT3 AGPS AHCYL1 AHCYL2 AHDC1 AKAP10 AKAP6 AKT1 AKT2 ALDH1A3 AMBRA1 ANAPC2 ANAPC7 ANK1 ANK2 ANK3 ANKFY1 ANKHD1 ANKHD1-EIF4EBP3 ANKRD11 ANKRD12 ANKRD13B ANKRD13C ANKRD13D ANKRD17 ANKRD28 ANKRD34A ANKRD50 ANKRD52 ANKS1B ANO8 AP1B1 AP1G1 AP2A1 AP2A2 AP2B1 AP3B2 APC AQR ARFGEF1 ARFGEF2 ARFGEF3 ARFIP2 ARHGAP17 ARHGAP21 ARHGAP26 ARHGAP29 ARHGAP31 ARHGAP32 ARHGAP35 ARHGAP36 ARHGAP44 ARHGAP5 ARHGAP6 ARHGEF1 ARHGEF11 ARHGEF12 ARHGEF17 ARHGEF2 ARHGEF7 ARID1A ARID1B ARID2 ARID4A ARID4B ARID5B ARIH1 ARMC8 ARNT ARNT2 ASAP1 ASAP2 ASB7 ASH1L ASH2L ASIC1 ASIC2 ASTN1 ASTN2 ASXL3 ATAD2 ATAD5 ATF7IP ATG2A ATL1 ATN1 ATP13A1 ATP13A3 ATP1A1 ATP1A3 ATP2A2 ATP2B1 ATP2B2 ATP2B3 ATP2C1 ATP6V0D1 ATP6V1A ATP6V1B2 ATP8A1 ATP8B2 ATP9A ATRN ATRNL1 ATRX ATXN2 ATXN2L ATXN7L3 AUTS2 BACE1 BAG6 BAZ1A BAZ1B BAZ2A BAZ2B BCAS3 BCL11B BCL9L BCOR BCORL1 BCR BICRAL BIRC6 BMAL1 BMPR2 BNC2 BPTF BRAF BRD1 BRD2 BRD4 BRPF1 BRPF3 BRSK1 BRWD1 BRWD3 BSN BTAF1 BTBD2 BZW2 C3 CACNA1A CACNA1B CACNA1C CACNA1D CACNA1E CACNA1G CACNA1I CACNA2D1 CACNA2D2 CACNA2D3 CACNB1 CACNG3 CACTIN CAD CADM1 CADM2 CADPS2 CAMK2A CAMK2G CAMSAP2 CAMSAP3 CAMTA1 CAND1 CAPRIN1 CARM1 CASC3 CASK CASKIN1 CBFA2T2 CBLB CBLL1 CCAR1 CCAR2 CCDC88A CCT2 CCT3 CCT5 CCT7 CCT8 CDC16 CDC23 CDC40 CDC42BPA CDC42BPB CDC5L CDC73 CDH20 CDH6 CDH8 CDH9 CDK12 CDK19 CDK8 CDKL5 CDKN2AIP CDYL CELF1 CELF2 CELF4 CELF5 CELSR1 CELSR2 CELSR3 CENPB CEP350 CERT1 CFH CHAMP1 CHD1 CHD2 CHD3 CHD4 CHD5 CHD6 CHD7 CHD8 CHD9 CHERP CHRM1 CHRM4 CHUK CIC CIT CKAP5 CLCN3 CLCN4 CLCN7 CLIP1 CLK3 CLOCK CLTC CLUH CMIP CMTR1 CNKSR2 CNNM2 CNOT1 CNOT10 CNOT4 CNTN1 CNTN4 COG3 COL11A1 COL12A1 COL1A1 COL1A2 COL2A1 COL3A1 COL4A1 COL5A1 COPA COPB1 COPB2 COPG1 CORO1A CORO1C CPEB2 CPEB3 CPEB4 CPNE6 CPSF6 CPSF7 CRAMP1 CREB5 CREBBP CREBRF CRIM1 CRMP1 CRTC1 CRTC2 CRY2 CSDE1 CSE1L CSMD3 CSNK1G3 CSTF1 CSTF3 CTCF CTDP1 CTDSPL2 CTIF CTNNA1 CTNNA2 CTNNB1 CTNND2 CTPS1 CTR9 CUL1 CUL2 CUL3 CUL4A CUL4B CUL5 CUL9 CUX1 CUX2 CXXC1 CYFIP1 CYLD DAAM1 DACH1 DAG1 DAGLA DAPK1 DAZAP1 DCAF5 DCAF6 DCLK1 DDB1 DDHD1 DDN DDR2 DDX1 DDX19A DDX23 DDX3X DDX42 DDX46 DDX5 DENND1A DENND4B DENND5A DENND5B DEPDC5 DGKA DGKD DHCR24 DHX15 DHX30 DHX36 DHX40 DHX8 DHX9 DIAPH2 DICER1 DIDO1 DIP2B DIP2C DKC1 DLC1 DLG3 DLG4 DLG5 DLGAP1 DLGAP2 DLGAP3 DLL4 DMXL1 DMXL2 DNAJC11 DNAJC13 DNAJC14 DNAJC2 DNAJC6 DNM1 DNM2 DNMT1 DOCK11 DOCK2 DOCK3 DOCK4 DOCK9 DOP1A DOT1L DPF1 DPF2 DPP8 DPP9 DPYSL2 DPYSL3 DPYSL5 DROSHA DSCAM DSCAML1 DSP DST DVL3 DYNC1H1 DYRK1A DYRK1B DYRK2 EBF1 EBF2 EBF3 ECE1 ECPAS EDC4 EEF1A2 EEF1G EEF2 EFEMP1 EFNB2 EFTUD2 EGFR EHBP1 EHMT1 EIF2B5 EIF3A EIF3B EIF3D EIF3G EIF3L EIF4A1 EIF4A2 EIF4A3 EIF4ENIF1 EIF4G1 EIF4G3 EIF5 ELAVL1 ELAVL2 ELL2 ELMO1 EML1 EMSY EP300 EP400 EPAS1 EPC1 EPC2 EPHA4 EPHA7 EPHB1 EPHB2 EPHB3 EPHB4 EPS15L1 ERBB2 ERBB4 ERC2 ERG ERLIN1 ESR1 ESRRG ETV1 EVI5L EWSR1 EXT1 EYA3 EZH2 EZR F2 F8 FADS2 FAF1 FAM120A FAM120C FAM135B FAM13B FAM169A FAM171A1 FAM193A FAR2 FASN FAT4 FBLN5 FBN1 FBN2 FBXL16 FBXL5 FBXO11 FBXO21 FBXO30 FBXO38 FBXO42 FBXW11 FBXW2 FCHO1 FER FERMT2 FGD1 FGD6 FGFR1 FGFR2 FHIP2A FHOD3 FLNA FLNC FLRT3 FLT1 FLT4 FMNL1 FMNL2 FNBP4 FNDC3A FNDC3B FOSL2 FOXK1 FOXP1 FOXP2 FRMD4A FRMD5 FRS2 FRY FRYL FUBP1 FUS FXR1 FYN G3BP1 G3BP2 GABBR1 GABBR2 GABRA1 GABRA4 GABRB1 GABRB2 GABRG2 GAPVD1 GATAD2A GATAD2B GCN1 GDI1 GET4 GFPT1 GGA1 GGNBP2 GGT7 GIGYF1 GIT1 GIT2 GK GLG1 GLI3 GLUL GLYR1 GMDS GMEB1 GMEB2 GMPS GNA11 GNB2 GON4L GPHN GPM6A GPS1 GRAMD4 GRHL2 GRIA1 GRIA2 GRIA3 GRIA4 GRID1 GRID2 GRIK2 GRIK3 GRIN1 GRIN2A GRIN2B GRIN2D GRIP1 GRIPAP1 GRK2 GRM1 GRM3 GRM4 GRM5 GRM7 GSPT2 GTF2IRD1 GTF3C1 GTF3C2 GTPBP1 HCFC1 HCN1 HDAC1 HDAC4 HDAC5 HDAC8 HDAC9 HDLBP HECTD1 HECW1 HECW2 HELLS HELZ HERC1 HERC2 HERC4 HGF HIC2 HIF1A HIP1 HIPK1 HIRA HIVEP2 HMBOX1 HMGCR HNF4A HNRNPK HNRNPL HNRNPM HNRNPR HNRNPU HNRNPUL1 HOOK3 HOXA3 HP1BP3 HSF2 HSP90AB1 HSP90B1 HSPA14 HSPA4 HSPA8 HSPA9 HTT HUWE1 HYCC2 HYOU1 IBTK IGF2BP1 IGF2BP2 IGF2BP3 IGF2R IGSF1 IGSF9B IKZF1 IL1RAPL1 ILF3 ING3 INO80 INPP4A INPP4B INTS10 INTS13 INTS2 INTS3 INTS5 INTS6 INTS6L INTS8 IPO11 IPO13 IPO5 IPO7 IPO8 IPO9 IQGAP1 IQSEC1 IQSEC2 IREB2 IRF2BP1 ITCH ITGA5 ITGB1 ITPR1 ITSN1 IWS1 JAG1 JAK1 JAK2 JAKMIP1 JAKMIP2 JARID2 JMJD1C JMY KALRN KAT6A KAT6B KBTBD2 KBTBD6 KCNA4 KCNA6 KCNB2 KCND2 KCNH2 KCNH3 KCNH4 KCNH7 KCNMA1 KCNN2 KCNQ2 KCNQ5 KCTD3 KDM1A KDM2A KDM2B KDM3A KDM3B KDM4A KDM4B KDM5A KDM5C KDM6A KDR KHDC4 KHDRBS1 KHSRP KIAA0232 KIF13A KIF1A KIF1B KIF21B KIF3A KIF3C KIF5A KIRREL1 KIRREL3 KIT KLC2 KLHDC10 KLHL15 KLHL18 KLHL3 KLHL36 KLHL9 KMT2A KMT2B KMT2C KMT2D KMT2E KMT5B KPNA1 KPNB1 KRT1 KSR2 L1CAM L3MBTL3 LARGE1 LARP1 LARP4 LARP4B LATS1 LDB2 LENG8 LEO1 LEPR LGI1 LHX2 LIMCH1 LIMK1 LIN54 LIN9 LINGO1 LLGL1 LMNA LMNB1 LMTK2 LNPEP LONRF1 LRP1 LRP12 LRP1B LRP5 LRP6 LRRC41 LRRC7 LRRC8A LRRTM2 LYN LYST MACF1 MACO1 MAGED1 MAGI1 MAML1 MAN1A2 MAOA MAOB MAP1B MAP2 MAP2K1 MAP2K7 MAP3K1 MAP3K12 MAP3K13 MAP3K4 MAP3K5 MAP3K7 MAP4K4 MAPK8 MAPK8IP3 MARCHF6 MARF1 MARK1 MARK2 MARK4 MAST1 MAST3 MATR3 MAU2 MAZ MBD1 MBD3 MBD5 MBD6 MBNL1 MBNL2 MCMBP MDGA1 MDN1 MECOM MED1 MED12 MED12L MED13 MED13L MED14 MED15 MED26 MEF2D MEGF10 MEGF8 MEIS2 MEN1 MEPCE METTL16 MFAP1 MFN2 MGA MGAT5 MID2 MIER1 MIER3 MINK1 MKLN1 MLLT1 MLLT10 MLLT3 MLLT6 MMP16 MNT MON2 MORC2 MORC3 MORC4 MOV10 MRC2 MRTFB MSL3 MSN MTA1 MTA2 MTF1 MTF2 MTM1 MTMR3 MTMR4 MTOR MTPAP MYCN MYH10 MYH11 MYH9 MYO16 MYO18A MYO5A MYRF MYT1 MYT1L NAA15 NACC1 NAP1L1 NAV1 NAV2 NAV3 NBEA NCAM2 NCDN NCKAP1 NCKAP1L NCOA1 NCOA2 NCOA3 NCOA5 NCOA6 NCOA7 NCOR1 NCOR2 NCSTN NDC1 NDRG3 NDST1 NEGR1 NEMF NEO1 NEURL4 NEXMIF NF1 NFASC NFAT5 NFATC2 NFATC3 NFE2L1 NFIA NFIB NFIX NFKB2 NGEF NIPBL NKTR NLGN2 NLGN4X NMNAT2 NNT NOL4 NOL4L NOS1 NOTCH1 NOTCH2 NOVA1 NPAS3 NPR2 NR1D1 NR2C2 NR2E1 NR2F2 NR3C2 NR4A2 NR5A1 NR5A2 NR6A1 NRBP1 NRF1 NRP1 NRXN1 NRXN2 NRXN3 NSD1 NSD2 NSD3 NSUN2 NTRK2 NTRK3 NUCLEOLIN NUP153 NUP155 NUP188 NUP205 NUP214 NXF1 OCRL ODC1 OFD1 OGDH OGT OLFM1 OLFM2 ONECUT2 OPA1 ORC2 OSBP OSBPL6 OSBPL8 OTUD4 OTUD7A PABPC4 PACS1 PAK2 PAK5 PAN2 PAN3 PANK4 PAPOLA PAPOLG PAPPA PARD3 PARP6 PATZ1 PAX6 PAXBP1 PAXIP1 PBRM1 PCDH17 PCDH19 PCDH9 PCDHAC2 PCDHGC4 PCF11 PCIF1 PCLO PCNX1 PCSK2 PCYT1B PDE10A PDE2A PDE4D PDE8B PDGFRA PDGFRB PDS5A PDS5B PDZD4 PDZD8 PDZRN3 PGD PGK1 PHC3 PHEX PHF12 PHF13 PHF2 PHF20 PHF20L1 PHF23 PHF3 PHF6 PHF8 PHIP PHLPP1 PHRF1 PI4KB PIAS1 PIAS2 PICALM PIK3CA PIK3CB PIK3CD PIK3R1 PIK3R2 PIKFYVE PIP4K2B PITPNC1 PITPNM2 PITPNM3 PKD2 PKM PKN2 PKNOX1 PKNOX2 PLCB1 PLCB3 PLCG2 PLCL2 PLEKHA5 PLK2 PLPPR4 PLS3 PLXNA1 PLXNA2 PLXNA4 PLXNC1 POFUT1 POGZ POLA1 POLR1A POLR1B POLR2A POLR2B POU2F1 PPARD PPARGC1A PPEF1 PPFIA1 PPFIA2 PPFIA3 PPIG PPP1CA PPP1R10 PPP1R13B PPP1R16B PPP2R5B PPP2R5C PPP2R5D PPP4R3A PPP5C PPP6C PPP6R3 PPRC1 PRDM10 PREP PREX1 PRICKLE1 PRICKLE2 PRKACA PRKCA PRKCB PRKCD PRKCE PRKCG PRKCH PRKCQ PRKD2 PRKG1 PRMT5 PROX1 PRPF3 PRPF4 PRPF40A PRPF40B PRPF8 PRPS2 PRR12 PRRC2B PRRC2C PSIP1 PSMC2 PSMD1 PSMD11 PSMD2 PSMD3 PSMD4 PSME4 PSPC1 PTBP1 PTBP2 PTCHD1 PTK2 PTK2B PTK7 PTPN12 PTPN14 PTPN4 PTPN6 PTPRA PTPRB PTPRC PTPRD PTPRF PTPRK PTPRM PTPRU PTPRZ1 PUM1 PUM2 PWWP2A QKI QRICH1 QSER1 R3HDM2 RAB11FIP4 RAB3GAP2 RABEP1 RABGAP1 RAD21 RAD54L2 RAI1 RALGAPA1 RALGAPB RALGPS2 RANBP3 RANBP9 RAP1GAP RAP1GAP2 RAPGEF1 RAPGEF2 RAPGEF6 RARB RASA1 RASGRF1 RASGRF2 RB1 RB1CC1 RBBP5 RBBP6 RBFOX1 RBFOX2 RBL2 RBM10 RBM14 RBM14-RBM4 RBM15 RBM15B RBM25 RBM26 RBM27 RBM33 RBM4 RBM47 RBM5 RBM6 RBMS1 RC3H1 RC3H2 RCOR1 RELA RELB RELCH RELN RERE REV1 REV3L RFX3 RFX4 RGL1 RICTOR RIF1 RIMS2 RLF RNF111 RNF121 RNF31 RNF38 RNF40 RNF8 ROBO2 ROCK1 ROR1 RORB RPL3 RPL4 RPRD2 RPS6KA4 RPTOR RRM1 RSF1 RSPRY1 RSRC2 RUNX1T1 RUSC1 RUSC2 RUVBL1 RUVBL2 RXRA RXRG RYR2 RYR3 S100PBP SAFB SAFB2 SALL1 SALL4 SAMD4B SAP130 SART1 SART3 SATB2 SBNO1 SCAF4 SCAF8 SCAI SCN1A SCN2A SCN3A SCN8A SCRIB SCYL2 SEC24B SEC24C SEC61A1 SEC61A2 SEMA3F SEMA6A SEMA6D SENP2 SEPHS1 SEPTIN5 SEPTIN8 SERBP1 SERPING1 SESTD1 SETBP1 SETD1A SETD2 SETD5 SETDB1 SF1 SF3A1 SF3B1 SF3B2 SF3B3 SFMBT1 SFMBT2 SFPQ SFSWAP SGIP1 SGSM1 SH3GL2 SH3KBP1 SIK2 SIK3 SIM1 SIN3A SIN3B SIPA1L1 SIPA1L2 SIRT1 SIX1 SLC12A2 SLC12A5 SLC12A6 SLC13A4 SLC17A7 SLC18A2 SLC1A2 SLC25A25 SLC30A1 SLC30A4 SLC39A10 SLC41A2 SLC4A2 SLC4A4 SLC4A8 SLC6A1 SLC6A14 SLC6A17 SLC71A1 SLC8A1 SLC9A1 SLC9A6 SLC9A7 SLIT1 SLIT2 SLITRK1 SLMAP SLTM SMAD2 SMAP1 SMARCA1 SMARCA2 SMARCA4 SMARCA5 SMARCAD1 SMARCC1 SMARCC2 SMARCD2 SMARCE1 SMC1A SMC1B SMC2 SMC3 SMC5 SMCHD1 SMG1 SMG5 SMG7 SMS SMURF1 SMURF2 SNRK SNRNP200 SNW1 SNX1 SNX13 SNX6 SOCS7 SON SORCS1 SOS1 SOS2 SOX10 SOX5 SOX6 SOX9 SP1 SP2 SP3 SP4 SPEG SPEN SPRYD3 SPTAN1 SPTBN1 SPTBN2 SRC SRCAP SREBF2 SRGAP1 SRGAP3 SRPK2 SRPRA SRRT SRSF11 SSRP1 ST18 ST3GAL2 STAG1 STAG2 STAM STAT5B STAU1 STAU2 STIM1 STIP1 STK40 STOX2 STRBP STRN STRN4 STT3A STT3B STXBP5 STXBP5L SUGP1 SUGP2 SUPT16H SUPT5H SUPT6H SYMPK SYNCRIP SYNGAP1 SYT7 TAB2 TAF1 TAF4 TAF5L TANC2 TAOK1 TAOK2 TAOK3 TBC1D14 TBK1 TBL1X TBR1 TBX1 TBX22 TCERG1 TCF12 TCF20 TCF4 TCF7L2 TDRD1 TDRD5 TECPR2 TEK TENM1 TENM3 TENT4A TET3 TEX10 TFAP2A TFAP2B TFAP2D TFCP2L1 TFDP1 TGFB2 THOC2 THRAP3 THSD7A TIPARP TJP1 TKTL1 TLE1 TLE3 TLE4 TLK1 TLN1 TLN2 TLR8 TM9SF2 TM9SF4 TMEM131L TMEM132D TMEM63B TMEM63C TNIK TNPO1 TNPO2 TNRC6A TNRC6B TNRC6C TOMM70 TOP1 TOP2A TOP2B TOPORS TP53BP1 TP63 TP73 TPP2 TPR TPX2 TRAF2 TRAF3 TRAPPC10 TRAPPC8 TRIM24 TRIM28 TRIM3 TRIM33 TRIM46 TRIM71 TRIM8 TRIM9 TRIO TRIP12 TRMT1L TRPC4 TRPC4AP TRPC5 TRPS1 TRRAP TSC1 TSC2 TSC22D1 TSHZ1 TTBK1 TTBK2 TTC17 TTC7B TUBB3 TUBB4B TUBGCP3 TUT4 TUT7 U2AF2 U2SURP UBA1 UBA2 UBA3 UBA6 UBAP1 UBAP2L UBE2O UBE3A UBE3C UBE4B UBN1 UBN2 UBR2 UBR4 UBR5 UBTF UHRF2 UNC13A UNC5A UNC79 UNK UPF1 UPF2 USF3 USP11 USP15 USP19 USP22 USP24 USP25 USP3 USP32 USP33 USP34 USP47 USP5 USP51 USP7 USP9X VANGL2 VAV1 VCL VCP VCPIP1 VEZF1 VIM VIRMA VPS13D VPS26B VPS35 VPS50 VPS54 WAPL WASF1 WBP11 WDFY3 WDR1 WDR20 WDR26 WDR33 WDR37 WDR47 WDR48 WDR7 WDTC1 WNK1 WNT3 WNT5A WWP1 XAB2 XKR4 XKR6 XPNPEP1 XPO1 XPO4 XPO5 XPO6 XPO7 XPOT XPR1 XRCC6 XRN1 YLPM1 YME1L1 YTHDC1 YTHDC2 YTHDF2 ZBED4 ZBTB16 ZBTB17 ZBTB18 ZBTB2 ZBTB20 ZBTB21 ZBTB38 ZBTB4 ZC3H11A ZC3H12B ZC3H12C ZC3H13 ZC3H14 ZC3H4 ZC3H6 ZC3H7A ZC3H7B ZCCHC14 ZEB2 ZER1 ZFC3H1 ZFHX3 ZFHX4 ZFR ZFX ZFYVE1 ZMIZ1 ZMIZ2 ZMYM2 ZMYM3 ZMYM4 ZMYND11 ZMYND8 ZNF148 ZNF217 ZNF236 ZNF281 ZNF292 ZNF319 ZNF326 ZNF384 ZNF407 ZNF423 ZNF445 ZNF462 ZNF512 ZNF512B ZNF521 ZNF532 ZNF536 ZNF574 ZNF592 ZNF608 ZNF609 ZNF618 ZNF629 ZNF638 ZNF652 ZNF687 ZNF711 ZNF827 ZNFX1 ZNRF3 ZRANB1 ZSWIM8 ZYG11B ZZEF1

Column: 41431_2017_22_MOESM7_ESM.xlsx-Cand_LOF_inhADaXaOther-GENE
Caption: Supplementary Table S9
Genes (16): A2ML1 ABCA13 BPTF EBF3 ECM2 FLG FREM3 KANK1 MFRP OBSCN PTPRK RAD21L1 TRIM17 TTN ZNF292 ZNF599

Column: 41431_2017_22_MOESM7_ESM.xlsx-Cand_LOF_inhAR-GENE
Caption: Supplementary Table S9
Genes (23): ACOX2 AGMO CEP89 CLHC1 CPS1 DNHD1 EDC3 FLG FLVCR1 FOLR1 GGN KALRN MFRP NEB NIN PPT1 PTPN23 TCTN1 TSHB TTN UBE4A WDR93 ZMYM5

Column: 41431_2017_22_MOESM7_ESM.xlsx-Constrained_LOF-GENE
Caption: Supplementary Table S9
Genes (27): AFF3 ANKFY1 ATP2C1 COL1A1 DDR2 DHX8 ECE1 ERG FAF1 FLNC G3BP2 JAKMIP1 LRRC7 MAP3K13 METTL16 MTMR4 NPR2 OGDH PHLPP1 PREP PUM1 RYR2 SFMBT1 SLC12A6 SLC25A25 TFAP2A ZMYND8

Column: 41431_2017_22_MOESM3_ESM.xlsx-LancetAnalysis-Gene_symbol
Caption: Supplementary Table S2
Genes (47): ACACA ALDH3B2 ALK ARIH1 C1GALT1 CAP1 CAPN9 CTTNBP2 CUX2 DEAF1 DGKH DLEC1 DLG4 DOCK9 IQSEC2 KCNH1 KCNK12 KDM1A KIF20B KRT27 LHFPL3 MAT1A MGAT5B MLH1 MYO1E NAA10 NDUFA10 NGEF NTM OR5M1 PLG SATB2 SCN2A SCN8A SETD5 SETDB2 SHANK2 SLC6A1 SNX9 STAG1 STXBP1 SYNGAP1 TNK2 TNKS2 UBTF ZMYND12 ZNF425

Column: 41431_2017_22_MOESM2_ESM.xlsx-sanger_validation-GENE; 41431_2017_22_MOESM4_ESM.xlsx-downsampling_consolidation-GENE
Caption: Supplementary Table S1
Genes (62): ACTB AFF2 AFF3 AHDC1 ANKRD11 ARID1B ATP6V1B2 ATP7A ATRX BPTF BRWD3 CACNA1C CAMTA1 CASK CHD8 CNKSR2 DMD DYNC1H1 EBF3 G3BP2 GNAS GRIN2B HECW2 IFIH1 ITPR1 JAKMIP1 KANK1 KATNAL2 KCNQ2 KIF2A KMT2A KMT2B KMT2D KRAS LAMB1 LRRC7 LZTR1 MAOA MCCC2 MED12 MED13L NDUFV1 NIPBL NRXN1 NSD1 PTPRK PUM1 RIT1 SALL1 SATB2 SETD5 SHANK2 SIN3A SLC6A1 TCF4 TRAPPC11 TUBA1A WAC ZBTB18 ZMYND11 ZMYND8 ZNF292

Column: 41431_2017_22_MOESM1_ESM.docx-1-Gene
Caption: had been excluded in nine females and six males. A substantial proportion (Supplementary Table **S1**)  Supplementary material
Genes (11): ACTN2 CTCF GPR179 HECTD4 MINK1 NAA10 POLR2A PRKCZ TNFAIP8 TTLL4 ZBTB34
